Paper: PMC5342426
Source: Rummagene, which extracts columns of genes from supplementary tables. Genes are given as human symbols even where the study used another organism, and not in the table's order.

Column: oncotarget-07-55409.nxml--A_Recovery_of_CIC_markers
Caption: confocal microscopy revealed upregulated CD44v6 expression in spheres (Capan1) and holoclones (A818.4, SW480) (Figure **1A**)  Proteome analysis: CD44v6 related differencesnameA818.4CD44METCXCR4ITGA6ITGB4TSAN8EPCAMCLDN7PROM1
Genes (8): CD44 CLDN7 CXCR4 EPCAM ITGA6 ITGB4 MET PROM1
